Paper: PMC4441762
Source: Rummagene, which extracts columns of genes from supplementary tables. Genes are given as human symbols even where the study used another organism, and not in the table's order.

Column: v1.xml-Table_4-Gene
Genes (7): APP CHMP2B GRN MAPT PRNP PSEN1 VCP
